Paper: PMC8191398
Gene lists read by software from the paper's tables and supplementary files (Rummagene). Names were converted to human gene symbols, whatever the organism studied; row order is not kept.

Column: CTM2-11-e416-s002.xlsx-Sheet1-Nearest_Gene
Caption: Supporting Information  Click here for additional data file
Genes (284): AATF ABCD3 ABLIM1 ACBD4 ACD ACOT13 ACOX3 ADAM17 ADGRF4 AIRIM AKR1C1 AKR1C2 AKT1S1 ALG13 ANKRD1 ANXA8L1 AP1M1 APOLD1 ARAP3 ARID5B ARRDC4 ATF3 ATP9B BCAS2 BDH2 BFAR BMF BRD10 BRD4 C11orf86 C22orf23 C9orf152 C9orf72 CADM3 CALD1 CARD16 CARHSP1 CAST CBX4 CCDC171 CCDC85B CDCA2 CDK5RAP3 CDKL4 CDS2 CDT1 CETN2 CFLAR CHAF1A CHN2 CHST14 CLCN4 CLPB COA5 COPZ1 COQ2 COQ7 COX20 COX7A2L CRELD1 CRYGN CYREN DDX52 DENND2C DGCR6 DGUOK DHPS DHRS9 DHX15 DKC1 DLGAP1 DMKN DRAM1 DRC3 DRC8 DTNA DUSP23 EBLN2 EBPL ECH1 EEF2 EIF2AK3 EIF4B ENSA ENTPD4 EPS8 ESCO1 FAM219B FAM227B FAM3A FANCI FBLN5 FMO1 FNTB FOXF2 FRYL FYN FZR1 GAPDH GGCT GLS2 GON4L GPATCH11 GPLD1 GPN1 GPR108 GPR146 GPR85 GRIPAP1 GSDMC GTPBP10 HAL HASPIN HAUS6 HERPUD1 HERPUD2 HMGN4 HNRNPC HNRNPUL1 HSD11B1 HSD17B1 IDH1 IDH2 IFI44L IFNAR1 IFRD1 JUN KAZN KCNE1 KCTD7 KLHL12 KMT5A KMT5C KRTAP27-1 LAX1 LONRF3 LOX LRMDA LUC7L2 LYSMD1 MAN1A1 MAP3K8 MAP7D3 MATCAP1 MATN2 MDH2 MDP1 MEIS1 MICALL1 MLH1 MOCS3 MOGS MSL1 MTHFD2L N4BP2L2 NADK2 NARS1 NDUFB6 NDUFS4 NFE2L1 NMI NPLOC4 NR1H3 NRDC NSUN4 NT5C3A NUDT21 OGFOD2 OTUD5 P4HA3 PALS1 PCNX4 PDE4D PDLIM7 PDS5A PDSS1 PHIP PI3 PI4K2A PIP4P1 PJVK PLEKHH3 PLTP PNKD PNPLA2 POGK POLG POLR1F PPL PPME1 PPP1R9A PPP6R1 PRDX4 PRL PRR13 PSAT1 PSMB3 PTGS2 QTRT2 RAB1A RAB6A RABIF RAD1 RAP2C RBM15B RBM4 RHEB RHNO1 RHPN1 RIMKLB RLIM RPAP1 RPL21 RPL23A RPL31 RPL34 RPL9 RRBP1 RRM2B RTN4 RUVBL1 RUVBL2 RYK SAA1 SACM1L SACS SEC11A SEC24A SENP8 SEPHS2 SET SETD4 SH2B3 SH2D6 SIAH1 SKIC8 SLC16A3 SLC17A5 SLC1A4 SLC25A33 SLC35A5 SLC36A4 SLC3A2 SMIM14 SNX27 SORBS2 SPOCK2 STK38L STON1-GTF2A1L SUMF2 TBL1X TECR TESK2 TIPRL TMCC1 TMEM91 TNFAIP6 TNFSF4 TPRA1 TRAPPC11 TRIM2 TRPM7 TSPAN31 TXNDC11 USP22 USP36 USP54 VAMP5 VPS4B WDR7 WHAMM YIF1B YPEL5 YWHAB ZBTB1 ZBTB20 ZC3H12C ZHX2 ZMIZ2 ZNF181 ZNF268 ZNF547 ZNF548 ZSWIM2

Column: CTM2-11-e416-s003.docx-5-Gene; CTM2-11-e416-s003.docx-5-Forward_Primer_5_-3
Caption: Supporting Information  Click here for additional data file
Genes (9): CEBPA CEBPB CEBPD CEBPE CEBPG DDIT3 GAPDH HSD11B1 PTGS2

Column: CTM2-11-e416-s001.xlsx-tissue-GeneID
Caption: Supporting Information  Click here for additional data file
Genes (86): ARID5A ATF3 BATF3 BCL11B BHLHE40 BMAL2 CEBPB CEBPD CEBPG CREB3L4 CREM CSRNP3 EGR2 EGR3 ELF3 ERF ETS2 FOSL1 FOXF1 GATA6 HES1 HES4 HIVEP3 HMGB3 HOXA1 HOXA3 HOXA4 ID1 IRF1 IRX1 JUNB JUND KLF16 KLF6 LITAF LRRFIP2 MAFF MXD1 NFE2L2 NKX3-1 NR4A1 NR4A2 NR4A3 PARP12 PATZ1 PLEK PLSCR1 POU3F1 PRDM1 RELB SCX SMAD7 SNAI1 SOX9 SREBF2 SRF STAT3 TBX2 TBX20 TFAP2A TFDP2 TGIF1 TSHZ3 XBP1 ZBTB21 ZBTB4 ZEB2 ZFP82 ZKSCAN1 ZKSCAN4 ZNF253 ZNF267 ZNF300 ZNF358 ZNF362 ZNF429 ZNF462 ZNF488 ZNF493 ZNF518A ZNF606 ZNF607 ZNF624 ZNF681 ZNF697 ZNF792

Column: CTM2-11-e416-s001.xlsx-fibroblasts-GeneID
Caption: Supporting Information  Click here for additional data file
Genes (138): AJUBA ANKRD1 ARHGAP5 ATAD2 ATF4 BHLHE41 BLM BMAL2 BRCA1 CALCOCO1 CAMTA2 CARHSP1 CCND1 CDKN1C CEBPD CITED2 CSDC2 CSRNP1 CXXC5 DACT1 DBP DCAF6 DR1 EGR2 ENO1 EPAS1 ERG ETS1 ETS2 ETV1 ETV5 FGFR2 FOS FOXN2 FOXO1 FOXO3 GLI2 GMNN HAND2 HEYL HIC1 HIF3A HIVEP1 HLX HMGB2 HOMEZ HOPX HOXB3 JUNB KAT6B KIAA1549 KLF10 KLF15 KLF16 KLF9 LANCL2 LBX2 LDB2 LOXL3 LPIN3 LZTS1 MALT1 MDFI MKX MORF4L2 MSC NAB2 NCOA2 NFE2L2 NFIL3 NIBAN2 NR3C1 PCGF5 PDCD4 PDLIM1 PER2 PHF20 PIK3R1 PINK1 PIR PLK3 PRDM5 PRRX2 RAF1 RAP2C RCOR2 RGCC RUNX1 SETBP1 SIX4 SMAD7 SMAD9 SMARCD2 SMURF1 SNAI1 SOX11 SOX9 SRA1 SREBF1 STAT6 TAF15 TBX19 TCEAL1 TCEAL3 TCEAL4 TCF4 TEAD1 TFCP2L1 TFEB THAP10 THAP8 TLE4 TRIB3 TRIM16 TRIM22 TSC22D3 TWIST2 TXN VDR VEGFA VGLL3 WT1 XBP1 YAP1 YBX3 ZBTB16 ZBTB7C ZNF124 ZNF280B ZNF341 ZNF385B ZNF395 ZNF438 ZNF462 ZNF485 ZNF521 ZNF57 ZNF703
